Paper: PMC4704720
Gene lists read by software from the paper's tables and supplementary files (Rummagene). Names were converted to human gene symbols, whatever the organism studied; row order is not kept.

Column: 209.nxml--Gene
Caption: genome sequences were aligned. Comparison of mitochondria-encoded electron transport genes from AF16 and HK104 (**Table 2**)  Comparison of amino acid similarity in the protein-coding genes of the AF16 and HK104 mitochondrial genomesND6ND4LND1ATP6ND2CTBCO3ND4CO1CO2ND3ND5
Genes (9): C2, MT-ATP6, MT-ND1, MT-ND2, MT-ND3, MT-ND4, MT-ND4L, MT-ND5, MT-ND6
